Gene lists read by software from the paper's tables and supplementary files (Rummagene). Names were converted to human gene symbols, whatever the organism studied; row order is not kept.

Genes (42): ADD2, AMOTL1, ARMCX2, CAMK1, CBR1, CERS6, CLEC7A, DNAJA4, DSG2, EBI3, FOXP2, GNG11, GPAT2, GPRASP1, GTF2IRD1, IL17RB, IMPACT, LIPG, MAT1A, MID1IP1, NLRP7, NMU, NUDT11, PHKA1, PLEKHA5, PNMA2, PTP4A3, PTPRR, ROBO1, SLC7A3, SPARCL1, SPRR2E, SPRR2F, TANC1, TEAD4, TSPYL5, UBASH3A, UNC13C, UST, ZNF470, ZNF841, ZSCAN18
Column: 13148_2024_1788_MOESM1_ESM.pdf-1-RPS4Y1

Genes (45): ABTB2, ARHGAP21, ARMCX5, B4GALT6, CCDC120, COL5A1, CPXM1, CTBP2, CYB5R2, DHX32, EVC, FBP1, FOXL1, IGF1R, IRS2, KCTD12, KHDRBS3, KIF26B, LSAMP, MORC4, NCKAP1, NUDT16, PDE9A, PIEZO1, PODXL2, POU2AF3, POU4F1, PXDNL, QPCT, RNF130, SERPINB8, SERPINH1, SMAD9, SMARCA1, SORBS2, TANC2, TCF7, THEMIS2, TMEM132A, TUBB6, UACA, USP9Y, UTY, ZFY, ZNF329
Column: 13148_2024_1788_MOESM1_ESM.pdf-4-CXorf57

Genes (47): ACKR3, ACP3, ACP5, ACTN1, ALPL, ATRNL1, CCDC152, CCM2L, CHDH, DCBLD2, EPHA4, EVC2, FARP1, FHL1, FNDC10, FZD6, GAREM2, GRID1, HPSE2, HUNK, HYI, KLF15, MAGEE1, MARCHF1, MET, MORN4, NPTX1, PAIP2B, PARVB, PAX9, PDE3B, PDLIM3, PDZD2, PEX11A, PEX5L, PHF21B, PIANP, PRSS16, SGPP2, SHB, SIX1, SLC30A3, SPSB1, TRPS1, VAT1L, YES1, ZBTB32
Column: 13148_2024_1788_MOESM1_ESM.pdf-5-COBLL1

Genes (43): AIF1L, AQP3, ARHGAP42, BACE2, CLVS1, CR1, ERN2, ESPN, GAS2L3, GLS2, GNB3, GPR173, GRIN2D, HSPA12A, ITGAX, KIAA1217, KLK2, LGALS3BP, LONRF2, MAPK13, MMP15, NCKAP5, PBX4, PLAAT2, PLCB1, PLEKHG4B, PLEKHN1, PLPP7, POU3F1, PPP1R1C, RAB20, RIC3, ROBO3, SDC3, SLA, SMIM10L2A, ST8SIA1, SYT12, TNK1, TREM1, TSPAN12, TTC7B, ZNF703
Column: 13148_2024_1788_MOESM1_ESM.pdf-11-SNORD76

Genes (42): ACOT11, ACOXL, ARHGEF26, BIK, CACNA1C, CAMK2N1, CCL4L2, CMBL, CPNE5, CRIP2, GNAO1, GRB7, IL2RA, KCNG3, KCTD19, KIF13A, LARGE2, LDHC, LRRN3, NLRP2, NRG2, PAGE5, PLPP3, RAB11FIP5, RASSF4, RASSF8, RBM11, SETBP1, SHISA8, SORT1, SSTR3, STON2, SV2B, SYTL4, TLE1, TMEM121, TMEM17, TNFAIP2, TPM2, TVP23C, WNT5A, ZFP2
Column: 13148_2024_1788_MOESM1_ESM.pdf-15-SLC22A5

Genes (41): ALDH2, AR, ARHGEF25, ARX, ASPNAT, C19orf18, CAPSL, COL8A2, COLEC11, DHDH, DOCK3, EFNA2, EPHB1, ERC2, IGDCC3, IL17RD, IL32, ITGB5, LRRTM4, MAFA, NINJ2, OBSCN, PKP2, PPARGC1A, PRTFDC1, RAB25, RAB9B, RGS8, RTN1, SLAMF7, SLC16A3, SLC24A4, SOWAHD, SOX2, TEAD2, TMC5, TMSB4Y, TMT1B, WBP2NL, ZNF491, ZNF599
Column: 13148_2024_1788_MOESM1_ESM.pdf-16-ZNRF2P2

Genes (33): ACVR2B, ADAMTS7, ALDH3B2, BMP8B, C3, CD200R1, CDR2L, CUBN, DST, DTX3, EVPLL, FCGRT, FMNL2, FN1, FNIP2, GPR146, HLA-DRB5, IL18RAP, MAP3K15, MEIS1, MGLL, MISP, P3H3, PLXNB1, PRUNE2, PSTPIP2, SATB2, SH3D19, STMN3, TLE6, XKR5, YAP1, ZNF618
Column: 13148_2024_1788_MOESM1_ESM.pdf-19-RAB13

Genes (35): ARHGAP32, BACE1, BCL2A1, C1orf167, CABP1, CRYBG3, CRYM, DNAJC22, DOC2A, DRC12, FKBP10, GFRA3, GGT7, HSD17B14, IL10RA, IQANK1, KLF8, KLHL13, MAB21L1, MAFB, MAJIN, PHLDB1, PLA1A, RAB11FIP4, RCN3, RHBDL3, RNF144A, RSAD2, STK31, SYCP2, TENT5C, TMEM255A, WNT6, ZNF610, ZP3
Column: 13148_2024_1788_MOESM1_ESM.pdf-20-LOC730101

Genes (36): ABCC4, ASIC1, BIN2, CA8, CACNA1A, CAVIN1, CCNB3, CFAP96, CORO2A, DGAT2, DNAAF1, EDN1, EFCAB3, EPSTI1, FAM78B, FCRL4, GPR183, KCNK6, LMAN1L, MCMDC2, MYRFL, NDFIP1, NDRG4, NXPH4, PADI2, PEG10, PINLYP, RXRA, SLC2A3, SMIM24, SPTB, SUGCT, TMEM178A, TMEM25, TNFRSF1A, ZNF382
Column: 13148_2024_1788_MOESM1_ESM.pdf-23-RNU2-2P

Genes (38): B4GALNT1, CNR2, CORIN, CYP2E1, DDX60, DLL1, DOK4, ELOVL7, FBXO32, FOXA3, HES1, HES6, HID1, IGLL5, KCNC3, LCT, MAP7D2, MIP, NAPSA, PCDHGA11, PCDHGA12, PDE4D, PDE5A, PHF24, PRKAR2B, RAPGEF4, RASGRP1, RMDN2, SEPTIN3, SLC7A8, SMPD3, SPOCK1, SSTR2, SYNPO, TCTN1, TNNI2, UPB1, YPEL2
Column: 13148_2024_1788_MOESM1_ESM.pdf-24-LINC01573

Genes (41): CCDC102A, CHIT1, COL9A3, CRYBG2, EPS8L2, FAM167B, GBE1, GRHL1, GSN, HIVEP2, HPSE, KANK1, KCNJ11, KDM7A, KRTCAP3, LGALSL, LRP1, LTB, MAP3K5, MYBL1, MYCL, NCF2, NCR3LG1, NMT2, NOS3, OVOL3, P4HA1, PIK3C2B, PLS1, PPM1J, PTGES3L, PTS, TEAD3, TESMIN, TRIB2, ZNF280D, ZNF318, ZNF487, ZNF544, ZNF620, ZNF831
Column: 13148_2024_1788_MOESM1_ESM.pdf-29-KCNH2

Genes (43): ABRACL, ACSL1, AP1S3, ATM, B9D1, BCL9L, C20orf204, CDC50A, EHD1, ENPP4, FMNL3, FSD1L, GALNT6, HELZ2, HEY1, ISG20, ITGB1, LPAR5, LPGAT1, MOK, MTCL2, MYLIP, NACA2, PICALM, PIGN, PITPNM3, PTK2, REL, SETSIP, SHPRH, SNX16, SPNS2, TBC1D12, TBL1XR1, TDRKH, TMEM123, TMEM140, TRDMT1, ZBTB37, ZFP14, ZNF106, ZNF460, ZNRF1
Column: 13148_2024_1788_MOESM1_ESM.pdf-33-SFN

Genes (41): ADAT3, AMH, ARTN, ASB12, ATP5F1E, BBS5, BSCL2, CD151, CENPS-CORT, CRABP2, DHRS4, DHRS4L2, EEF1B2, FOXP3, GK, GRIN2C, H2AC17, H2BC13, H3C13, LAPTM5, LENG9, MAPK8IP2, MRPL23, MSTO1, MTCP1, NDUFB11, NFIC, NME2, NME4, NOMO1, NPM1, PGAM1, PLEKHB1, RNASEK, RPL29, RPSA2, SF3B4, SIAE, SIX5, SPATA1, TTC38
Column: 13148_2024_1788_MOESM1_ESM.pdf-37-HNRNPA1

Genes (39): ACTA2, CACNA2D2, CACNB4, CASP10, CCNP, CD1E, COL19A1, CYP26A1, DAPK2, DHFR, DUSP6, ENAM, F8A1, FCMR, FOXD4L3, GBP3, H2BC9, HMCN1, KLHL4, LHX2, MAEL, MCC, MYBPH, NEXN, NKD2, NTN1, OSM, PRKCG, PYHIN1, SHISA4, SKAP1, SPATA4, SPP1, SYNE3, TLR7, TNNI1, TSHR, TTC16, VDR
Column: 13148_2024_1788_MOESM1_ESM.pdf-41-MMP25

Genes (6): GDA, MAGEB2, MATK, MS4A6A, NLGN1, SOCS2
Column: 13148_2024_1788_MOESM1_ESM.pdf-43-MYOT

Paper: PMC11660633
